Paper: PMC9892418
Source: Rummagene, which extracts columns of genes from supplementary tables. Genes are given as human symbols even where the study used another organism, and not in the table's order.

Column: SKI2-3-e161.nxml--Protein
Caption: Fifty‐seven proteins were found differentially abundant between pwCF and WT subjects: **2**  List of differentially expressed proteins in cystic fibrosis (CF) and WT sweatTGM3PLBD1TGM5TOLLIPKLK7KLK13CHI3L1ANXA2; ANXA2P2CTSBCYCSCNPVCLCTBSCTSVGGHSERPINB6WDR5CHADSNRPN; SNRPBCTSALYZSLUR2PRCPQPCTACP5FAM129BRHOA; RHOCVPS4BMPOTFGELANEGRIPAP1CCT7SLC6A14SLC3A2RPL11P4HBG6PDTMED9HSP90AB1MTHFD1CALRCCT8B3GNT2HSP90B1HSP90AA1SLC38A10RPS18SLC25A5; SLC25A6MFGE8RAB11A; RAB11BPSMD6DSG3SLC9A3R1MBFAM129 ANCALD; HPCA; HPCAL1
Genes (49): SLC3A2, SLC6A14, KLK13, GRIPAP1, NIBAN2, NHERF1, TFG, SLC38A10, HSP90AA1, ACP5, CHAD, CYCS, DSG3, CTSB, TGM5, MFGE8, SERPINB6, RPS18, CHI3L1, MTHFD1, RPL11, PSMD6, WDR5, GGH, LYZ, P4HB, HSP90AB1, CCT7, G6PD, QPCT, KLK7, TGM3, CNP, TOLLIP, MPO, VPS4B, HSP90B1, MB, CALR, PRCP, VCL, CTSA, CTBS, CTSV, CCT8, B3GNT2, PLBD1, ELANE, TMED9
